Paper: PMC11908779
Gene lists read by software from the paper's tables and supplementary files (Rummagene). Names were converted to human gene symbols, whatever the organism studied; row order is not kept.

Column: elife-100218-fig1-data2.xlsx-Figure_1C-Unnamed_0
Genes (5): KLRK1 IL2RB KLRC1 KLRD1 KLRG1
